Paper: PMC9776935
Source: Rummagene, which extracts columns of genes from supplementary tables. Genes are given as human symbols even where the study used another organism, and not in the table's order.

Column: cells-11-04111.nxml--Astrocyte_Transcription_Factor
Caption: and APP/PS1 mouse model, facilitating the decrease in Aβ deposition and cognition impairment [108] **Table 1**  Astrocyte-specific transcription factors in ADSTAT3PAX6TFEBTFAMNFIACEBPβYY-1EpigeneticHDACCREBNurr1
Genes (7): CREB1, NFIA, PAX6, STAT3, TFAM, TFEB, YY1
